Paper: PMC11844804
Source: Rummagene, which extracts columns of genes from supplementary tables. Genes are given as human symbols even where the study used another organism, and not in the table's order.

Column: v1.xml-Table_3-Genes
Genes (17): BRCA1 BRIP1 ERCC4 FANCA FANCB FANCC FANCD2 FANCE FANCF FANCG FANCI FANCL FANCM RAD51 RAD51C SLX4 UBE2T
